Paper: PMC3358706
Gene lists read by software from the paper's tables and supplementary files (Rummagene). Names were converted to human gene symbols, whatever the organism studied; row order is not kept.

Column: v1.xml-Table_1-Genetic_deficiency
Genes (11): IL7, IL5, CRLF2, IL9, JAK1, JAK3, IL6, IL10, IL2, IL4, IL15
